Paper: PMC11698124
Source: Rummagene, which extracts columns of genes from supplementary tables. Genes are given as human symbols even where the study used another organism, and not in the table's order.

Column: v1.xml-Table_1-Target
Genes (25): EZH2, SRSF3, BRCA2, ATM, MDM2, CLK1, USP5, BCL2L11, FGFR1, SRSF1, MDM4, PKM, PTBP1, PRMT5, ERG, MKNK2, RBM39, SF3B1, GLDC, IL5RA, ERBB4, MCL1, SRPK1, STAT3, BRD9
